Paper: PMC10927150
Source: Rummagene, which extracts columns of genes from supplementary tables. Genes are given as human symbols even where the study used another organism, and not in the table's order.

Column: pgen.1011164.s027.xlsx-S12Table-Unnamed_1
Genes (389): GATA5, SF3B2, C8orf48, UVSSA, MOB2, ZNF41, PAFAH1B2, RINL, DIP2B, COG2, PAFAH1B1, BCAN, TIGD1, EPHA4, PPM1D, EMC3, POLG2, POC1A, HMGB2, MYLK3, CUL7, ERMARD, SDHAF4, FAM229A, RBM10, SKIDA1, ZNG1F, SETDB2, CD44, RPP38, CLTCL1, TXNIP, MELTF, RAP1GAP2, CCNDBP1, COA7, PLEKHG4, ATF4, PLAA, MMS22L, CXCR4, SLC39A8, WDR33, CREB3L1, ETV1, DOCK1, KANTR, RPL19, HNRNPA0, CALM2, ASCC3, RBM23, JOSD1, PRKD1, TECR, ATXN7L3, EEF2, SORBS1, CD164, CXXC5, HCN4, POU6F1, RINT1, CEP250, DCUN1D1, MAK16, NR2C2AP, CDKN2D, RPA1, DNAH1, POGK, SEMA3B, NHLRC1, C9orf85, SH3BP4, CCN1, TFG, GTF2B, CCNL1, OPRL1, NECAB2, ARF6, WDR86, FKBP1B, NSD3, PIWIL4, SLC16A9, MINDY2, YJU2, ADNP2, DENND6A, TOM1, CTIF, BAG6, PATZ1, CIPC, PUM2, ZZEF1, NFKBIA, FBXO10, CDC42EP5, DCPH1, ZNG1E, CFAP97, TMEM191B, CCNE2, SERF1B, TEC, BTBD7, PABPC4L, ZNF738, LOC105371932, CDC7, GCH1, MAT2B, PER2, PNMA3, SMYD3, MOCS3, NUP42, CERK, RPL3, EIF4A3, GPNMB, ZNF562, BRD2, SORL1, RALGAPA2, RNF167, SUPV3L1, RNF115, TMEM64, ARMCX5, PTP4A1, TRIM62, MSX1, PACSIN3, CDCA7, C11orf24, GPATCH2, FRMD4B, MIA3, TUBGCP4, ZNF345, ARMC7, IQCC, SMYD4, MGAT3, FZD8, ORC4, STMN1, RPL28, TRMT61B, NSL1, SMU1, CC2D1B, SLC2A13, TMEM86B, MCM4, MGAT4B, PSMG1, RRM1, KCNA4, ZDHHC11B, ABLIM1, JUN, FIZ1, MTDH, LYSMD2, NXF1, TPP1, POLR2B, ZNF557, ITPR3, MAFK, RGPD5, SYPL2, RP9, REL, FBXO34, RECQL4, PKIB, ZNF484, DORIP1, ASAH2, ZNF616, NUP153, MRPS28, FGFBP3, APOM, ECHDC1, PRP4K, FRAT2, SNX8, TRNAU1AP, FANCF, ING1, GOLPH3, MYCL, RLIM, RXYLT1, B3GNT9, TCF12, PRICKLE3, ZBED8, GABPA, ZNF691, ITGA10, RETREG2, PTPN2, ZNF765, CSNK1A1, MAX, PCDHB3, PPP3CC, ZNF782, KLHL9, ZNF696, ZBTB11, P2RX5, BAMBI, ABITRAM, IER3, THRAP3, RNF11, ZNF205, KCNAB1, TARS1, TUG1, MYL6B, SLC7A8, SLC9A3, EWSR1, RIMOC1, CHSY3, CLCN2, TGM2, MAPK7, TRAPPC6B, ARMC5, ZEB2, ZNF397, RARB, GTF2H2, SPSB1, SETX, CLINT1, RASL11A, ANAPC7, MRPS31, SPSB3, DHRS12, TRPV3, TBCCD1, XAB2, ADRA1B, TNFSF9, RHNO1, GSTO1, SNAP23, C1orf53, RUNDC1, ATG9A, SLC43A1, ZNF764, RAD23B, TMF1, PLN, TXNDC9, FBXL6, INTS11, ZNF473, UBR3, POMGNT2, MDH1, TP53RK, OSBPL8, METTL4, LRCH3, PTGS1, PRR12, PRDM4, MTPAP, FZD1, OGFR, MAPKAP1, KLHL15, EPHB3, ZNF668, LSM10, DEPP1, RAB43, TBCC, INKA2, SOX4, MARCHF7, RPAP3, ACD, ZNF410, NDC1, IGFLR1, SLC39A10, GSDMB, TBC1D20, SH3GL1, IRF2BPL, RIN2, NFE2L2, CLASP2, TTC33, RBM14, DIP2C, RAD17, SEPTIN7, SLC4A1AP, RAB11A, CTBP1, TSPAN31, ATXN2L, LATS1, JPH3, MAT2A, ANKRD27, ZNF425, PHC2, NRARP, RNF41, LTN1, CREB1, ZFYVE21, PITPNM2, C17orf67, KCNJ2, TMEM97, ZNF48, NAB2, VSIG10L, BMP7, SRP9, RPL17, NPAS1, WDR55, PPP1R3C, FDX1, RCAN1, RAD50, LRRC23, FAM78A, ZNF547, TRMT10B, GCSAM, PIM2, DOK1, KAT14, FAM110B, DTNB, ZNF121, KMT2B, PHF23, PCGF3, SKIL, CTNNBIP1, PNN, TSC22D4, ASF1A, IFT27, SNX7, LMNB1, SLC30A6, NCBP3, DNAJC6, ZNF555, CEBPD, LYSMD3, MIDN, EXPH5, ZNF579, CPNE5, KLHL38, LGSN, GAK, FAM117A, TELO2, IRF9, NEMP2, YLPM1, ASF1B, CCNJL, ZNF407
